Paper: PMC10027926
Gene lists read by software from the paper's tables and supplementary files (Rummagene). Names were converted to human gene symbols, whatever the organism studied; row order is not kept.

Column: Table1.XLSX-Sheet1-gene
Caption: Click here for additional data file
Genes (316): SAA1, CTSC, HLA-DRB5, HLA-DQA2, SPP1, PPP1R16A, ATP5MC1, CSF1R, LYZ, MRPL14, APOB, MARCKS, LY96, SH3BGRL3, PSAP, HP, NPC2, FPR3, APOC3, RNF130, ORM2, PTPRC, NR4A2, CCL3, MIF, ARHGDIB, FGL1, AKR1C1, RIDA, PEBP1, HLA-DQB1, CSTB, MAFB, CYC1, HINT1, APOC1, GSTA2, AKR1C3, PPT1, HPX, NFKBIA, C1QA, GPR183, LIPA, GMFG, C1QB, CALHM6, C1orf54, CD84, SOD1, DAB2, CXCR4, GPC3, CTSB, CD68, ANGPTL3, SLC40A1, B2M, PRAP1, CD83, COXFA4L3, CTSZ, KRT18, AGT, HLA-DRA, ENY2, GAMT, HES1, PRDX6, CREG1, LCN2, IER5, FABP1, CD44, LGALS4, PLA2G7, RNASE6, CFH, MS4A6A, IFI30, HSD17B6, ATP6V1F, LCP1, RNASET2, BTG1, GPX2, CD63, CLU, DNAJA4, CD9, CYP2E1, IGFBP7, FABP5, HSP90AA1, CTSL, TPP1, CHCHD10, FGL2, NAGK, TYROBP, TREM2, SPI1, GSTA1, TMEM176A, DEFB1, ARPC3, GYPC, RGS1, KRT8, SEC11C, AHSG, SULT2A1, ACTA2, S100A11, H1-2, A1BG, ZEB2, G0S2, GPX1, SERPING1, CYBB, UGT2B4, APOA1, ADH1B, FGA, CPB2, APOA2, HMOX1, DCXR, CAPG, PLAUR, APCS, C1QC, LSP1, ASGR1, TM4SF1, POLR2K, KCTD12, FGG, C4BPB, RPL7, BAG3, RAMP1, TMSB10, NDUFB9, MPC2, LEAP2, GLIPR1, TPM1, CD37, CD52, NNMT, TM4SF4, MPEG1, CTSS, IGSF6, PLEK, CD4, FCGR3A, ITGB2, SERPINA1, CPS1, ARPC1B, SDC2, APOM, C1S, SPARC, VSIG4, AIF1, GPX3, MASP2, ARG1, F2, MS4A4A, MS4A7, HLA-DPB1, CD53, LITAF, GSTP1, SAA4, HLA-DMB, P4HB, IGFBP1, HPR, CFHR1, DNAJB1, CST3, C4BPA, ASAH1, MGP, TSPAN8, TTR, DDT, C8G, ALDH1A1, TUBA1B, IFITM3, C1orf162, LGMN, H2AC6, CHI3L1, SOD2, CYBA, HLA-DRB1, ADAP2, MDK, ADA2, RGS10, GPNMB, CUTA, IL32, PYCARD, HCST, HLA-DPA1, SAT1, PABPC1, CD74, UCP2, ALDOB, RBP4, NUPR1, LGALS1, LGALS9, COTL1, NQO1, C5AR1, CFD, PABPC4, FCER1G, SAMHD1, APOH, TMSB4X, PTP4A1, FCGR2A, HSPH1, ZNF331, GRN, UQCRQ, AMBP, S100A4, DNPH1, HLA-DMA, SGK1, GPR34, KNG1, ALB, H2BC12, FYB1, FCGRT, VTN, SERPINC1, CALD1, TNFSF13B, RARRES2, RPL8, FOLR2, OTOA, MFSD1, BAAT, LST1, GGH, CFHR2, COX6C, MGST1, RGS2, EPHX1, PLD3, HLA-DQA1, CPVL, TF, ARL4C, REL, SLPI, C3, LBP, RNASE1, ETFB, ACTB, UQCRB, AGXT, ORM1, GC, LILRB4, PTGR1, ARPC2, ANG, LAPTM5, ACP5, IL1B, MSR1, CXCL8, CCL4, CXCL16, HPD, APOC2, FXYD5, CD163, ECI2, LGALS3, ADI1, SH3BGRL, VAMP8, MAF, AP1S2, AKR1B1, AKR1B10, LY86, AKR1C4, SRGN, FN1, UQCC2, CYB5A, TMEM14A, CTSD, FGB, TYMP
